Gene lists read by software from the paper's tables and supplementary files (Rummagene). Names were converted to human gene symbols, whatever the organism studied; row order is not kept.

Genes (111): ADA2, ADCY7, ALOX5AP, AMPD3, APOC1, APOE, ARHGAP15, ARHGAP45, ARRB2, B2M, BTK, C1orf54, C3AR1, CASP1, CCL2, CCL5, CCRL2, CD163, CD33, CD48, CD52, CD53, CD84, CD86, CD8A, CELF2, CORO1A, CPVL, CSF1R, CTSC, CTSL, CTSS, CXCR4, CYBB, CYTIP, DAPK1, DOCK2, EVI2A, EVI2B, FCER1G, FCGR1A, FCGR2A, FCGR2B, FCGR3A, FGL2, FGR, FLI1, FMNL1, FNBP1, FPR3, FYB1, GIMAP4, GNPTAB, GPNMB, HCK, HCLS1, HLA-DMA, HLA-DRB1, IFI16, IFI30, IKZF1, IL10RA, IL18, IL7R, IRAG2, ITGB2, LAIR1, LAPTM5, LCP1, LCP2, LHFPL2, LILRB4, LST1, LY86, LYN, LYZ, MERTK, MNDA, MPP1, MSN, MYO1F, NCF2, NCKAP1L, NPC2, NPL, OSBPL3, PIK3CG, PLCG2, PLEK, PTPRC, RASSF2, RASSF4, RNASE6, RUBCNL, RUNX3, SAMHD1, SAMSN1, SELL, SELPLG, SH2B3, SLC1A3, SLC7A7, SP140, SYK, TBXAS1, TLR2, TNFAIP3, TNFRSF1B, TNFSF13B, VSIG4, WIPF1
Column: KONI_A_2528109_SM0478.xlsx-Sheet1-Supplemental_Data_1_Gene_sets_used_in_this_study

Genes (16): CCL5, CD14, CD19, CD247, CD37, CD3D, CD3E, CD3G, CD79A, CD79B, CD8A, CD8B, JCHAIN, LCK, LTB, MS4A1
Column: KONI_A_2528109_SM0478.xlsx-Sheet1-Unnamed_1

Genes (80): ADAM9, ARHGAP1, ARHGDIA, BSG, CD44, CD59, CDH6, COL16A1, COL1A2, COL3A1, COL6A1, COL6A3, COL8A1, CTNNA1, CTNNB1, DSP, DVL1, DVL3, EFNA5, EPHA2, EPHB2, EPHB3, EPHB4, FGD1, FN1, HSPG2, ICAM1, IGF2R, IGFBP2, IGFBP3, IGFBP4, IGFBP5, ITGA3, ITGA4, ITGA5, ITGB2, ITGB3, ITGB5, ITGB8, JUP, LAMA4, LAMB1, LRP1, LRRC17, MARCKSL1, MMP1, MMP11, MMP14, MMP17, MMP19, MMP2, MMP3, MTA1, NEO1, NID1, NOTCH2, PAK1, PAK2, PLAT, PXN, RAC1, RHOA, RHOB, RHOG, RHOQ, RND3, SEMA3F, SERPINE1, SMO, SPARC, TCF7L2, THBS1, THBS2, TIMP1, TNC, TNFRSF1A, VCAN, WNT2B, WNT8B, ZYX
Column: KONI_A_2528109_SM0478.xlsx-Sheet1-Unnamed_2

Genes (24): CXCL10, DDX60, HERC5, HERC6, IFI27, IFI44, IFI44L, IFI6, IFIH1, IFIT1, IFIT2, IFIT3, ISG15, MX1, OAS1, OAS2, OAS3, OASL, RIGI, RSAD2, RTP4, SAMD9, STAT1, TAP1
Column: KONI_A_2528109_SM0478.xlsx-Sheet1-Unnamed_3

Genes (206): ACTL6A, ADAMTS1, AIMP2, ALKBH7, APOO, BCCIP, BRCA2, BRIP1, C11orf24, CBX1, CCT5, CDCA4, CDK2, CENPN, CENPO, CENPU, CENPW, CEP78, CHEK1, CKLF, CMC2, CMSS1, COPS6, COQ2, CORO1C, COTL1, COX17, CPAP, CPEB4, DBNDD1, DCBLD2, DCK, DCLRE1B, DHFR, DUT, DYNLT1, EBNA1BP2, EIF2AK1, EIF4EBP1, EIF4G1, ELOC, EMC1, EMP2, ENO1, ERLIN1, EXOSC8, EZR, F3, FAM167A, FAM216A, FAM89B, FARSA, FARSB, FBXO41, FLNC, GGH, GLRX3, GNG11, GPLD1, GSTCD, H2AZ1, HACD2, HAS2, HAUS1, HMGN2, HNRNPA2B1, HNRNPR, HYLS1, ID2, ID3, IFRD2, IFT25, IL7R, IMP4, IPO4, ITGA6, JUNB, KRR1, KYAT3, LMNB2, LOXL2, LRRC40, LSM3, LSM4, LYAR, MAGOHB, MAP3K8, MAPRE1, MARVELD2, MCM3, MCM7, MCTS1, MET, MFSD11, MKKS, MNAT1, MRPL12, MRPL37, MRPS16, MRPS28, MRTO4, MSN, MT1F, MT3, MTHFD1, MYBL1, MYBL2, MYCBP, MYL6, NCEH1, NCLN, NLN, NME1, NOP16, NRIP3, NUDT1, NUDT15, NUP107, NUP35, NUP58, NUP85, NUP93, NUTF2, PA2G4, PAICS, PDAP1, PDIA4, PDLIM7, PFKP, PFN1, PGM2, PHF19, PITPNC1, PLAUR, PLG, PLK4, PLOD2, PNN, PNO1, POLE2, POLR3K, PPIH, PSMA7, PSMC3, PSMD12, PSMD14, PSMD2, RAB3B, RBM14, RFC3, RGS8, RHOC, RMND5B, RNF138, RNF41, RPN1, RPP40, RUVBL1, SAR1A, SAR1B, SDC1, SH3BP5L, SKA1, SKA2, SLC16A1, SLC25A40, SLC25A5, SMC2, SMS, SMURF2, SNRPA, SNRPA1, SNRPB, SNRPC, SNRPD1, SNRPE, SNX17, SPAG17, SPRYD7, SRM, STK17A, TAGLN, TEX30, TMEM130, TNFRSF12A, TOMM40, TPI1, TPM1, TPM2, TPM3, TPRKB, TRA2B, TUBA4A, TUBG1, UAP1, UBE2J1, UMPS, UQCR10, USPL1, VDAC1, VTA1, WDHD1, WDR54, WDR77, WSB2, ZWILCH
Column: KONI_A_2528109_SM0478.xlsx-Sheet1-Unnamed_4

Paper: PMC12239792
